Source: Rummagene, which extracts columns of genes from supplementary tables. Genes are given as human symbols even where the study used another organism, and not in the table's order.

Genes (7): SLC30A8 RREB1 GLIS3 GPSM1 TCF7L2 HNF1A MTNR1B
Column: v1.xml-Table_2-Gene

Paper: PMC6701842
